Source: Rummagene, which extracts columns of genes from supplementary tables. Genes are given as human symbols even where the study used another organism, and not in the table's order.

Genes (32): TP53, VEGFA, SRF, EGFR, PTEN, RASGRF2, BRCA1, MDM2, NRAS, FGFR2, PTPRR, NFKB1, RASGRF1, MYB, PRRT2, CDK7, MAP2K2, CDK10, MAPK1, KIT, CDK9, GSK3B, RAPGEF2, CDK8, PTPA, RAF1, MAPT, BRAF, RASGRP1, RASGRP3, KRAS, MAP2K1
Column: fphar-12-744578.nxml--Gene
Caption: pathway and found that the KRAS genes have the highest ANN codon ratio (35.98%, **Table 1**)  The codon composition of all genes related in the lenvatinib antitumor pathwayPI3KFasLFOX O 3HRASGrb2FGFR1PDK1MYCMNK1EGFERK1BCL-xlIRS1CCND1c-fosARAFVEGFR3-sVEGFR3-lGSK3ADUSP1RASGRP2IKKCASP9CREBHSP90AA1Elk1BADRASGRP4FGFR3NOS3FGFR4BCL2RETp21p27

Genes (24): RET, MKNK1, IRS1, CCND1, DUSP1, BCL2, HSP90AA1, RASGRP2, CASP9, FGFR3, MAPK3, EGF, FGFR1, NOS3, ARAF, FGFR4, TCEAL1, GSK3A, MYC, CREB1, BAD, PDK1, RASGRP4, HRAS
Column: fphar-12-744578.nxml--Gene_1

Paper: PMC8517968
